Paper: PMC3564262 (part 3 of 4)
Gene lists read by software from the paper's tables and supplementary files (Rummagene). Names were converted to human gene symbols, whatever the organism studied; row order is not kept.

Column: msb201274-s2.xls-Fig_S10_changed_genes_RNAPII-Unnamed_5
Caption: Supplementary Table 1FOXO3 induced transcriptional changes
Genes (2146): AADAT, AASDHPPT, AATF, ABCD3, ABCE1, ABCF2, ABI2, ABL2, ACACA, ACAD9, ACAP2, ACAT2, ACBD6, ACLY, ACSL3, ACTB, ACTG1, ACTL6A, ACTR3, ACVR1, ACVR2A, ACY3, ADAM10, ADAM15, ADAM17, ADAM9, ADAT2, ADD3, ADGRG6, ADGRL1, ADH5, ADIPOR2, ADK, ADNP, ADNP2, AEBP2, AFG2A, AFTPH, AGFG1, AGO3, AGPAT1, AGPS, AHCTF1, AHI1, AIG1, AIMP1, AJUBA, AK2, AKAP11, AKAP5, AKAP7, AKAP9, ALDH18A1, ALDH1B1, ALG14, ALMS1, AMFR, AMMECR1, ANAPC10, ANGEL1, ANKHD1, ANKHD1-EIF4EBP3, ANKMY1, ANKRD13C, ANKRD13D, ANKRD17, ANKRD22, ANKRD28, ANKRD29, ANKRD50, ANLN, ANP32B, ANP32E, ANXA1, ANXA3, ANXA7, AP1AR, AP1S3, AP2B1, AP3B1, AP3M1, AP3M2, AP3S1, AP4E1, APC, API5, APLF, APOBEC2, APTX, ARFIP1, ARGLU1, ARHGAP10, ARHGAP12, ARHGAP5, ARHGEF39, ARIH1, ARIH2, ARL13B, ARL5A, ARL5B, ARNT, ARSJ, ART3, ASB8, ASCC3, ASGR1, ASH1L, ASH2L, ASIP, ASNSD1, ASPH, ASPM, ATAD1, ATAD2, ATAD2B, ATAD5, ATF2, ATF7IP, ATF7IP2, ATG4C, ATG5, ATIC, ATL2, ATP11B, ATP13A3, ATP1B3, ATP2A2, ATP2B1, ATP2C1, ATP5F1B, ATP5MC3, ATP5PB, ATP6V0A1, ATP6V0B, ATP6V1C1, ATP6V1H, ATP8B1, ATR, ATRX, ATXN10, ATXN2, ATXN2L, ATXN7, AZI2, AZIN1, B3GALT2, B4GALT5, B4GALT6, BAG1, BAZ1A, BAZ1B, BBX, BCAP29, BCAT2, BCCIP, BCKDHB, BCLAF1, BDH2, BDP1, BEST4, BIRC2, BIRC6, BLM, BLMH, BLTP2, BMPR1A, BMS1, BNIP1, BORA, BRAF, BRD10, BRD7, BRI3BP, BRIP1, BSCL2, BTAF1, BTBD1, BTBD10, BTF3, BTF3L4, BTN3A1, BTN3A3, BTRC, BUB1B, BUB3, BUD23, BYSL, BZW1, BZW2, C10orf88, C1GALT1, C1QBP, C4orf33, C6orf62, CAB39L, CABYR, CACHD1, CAD, CALHM2, CALML6, CALU, CAMK2D, CAMKK2, CAMKMT, CAMSAP1, CAMSAP2, CAND1, CAND2, CANX, CAP1, CAPN7, CAPRIN1, CAPZA1, CAPZA2, CARD8, CARNMT1, CARS2, CASC3, CASK, CAST, CBX3, CC2D2A, CCAR1, CCDC121, CCDC138, CCDC150, CCDC18, CCDC38, CCDC39, CCDC47, CCDC50, CCDC59, CCDC66, CCDC73, CCDC82, CCNB1, CCNB1IP1, CCNC, CCND1, CCNF, CCNG1, CCNL1, CCNL2, CCNT2, CCP110, CCSAP, CCSER2, CCT2, CCT3, CCT4, CCT6A, CCT8, CD164, CD302, CD46, CD47, CDC123, CDC25A, CDC26, CDC27, CDC37L1, CDC42BPA, CDC42EP1, CDC42EP3, CDC45, CDC50A, CDC7, CDC73, CDCA2, CDCA7, CDCA8, CDH17, CDIN1, CDIP1, CDK13, CDK17, CDK6, CDK7, CDK8, CDKAL1, CDKN3, CDS1, CEACAM19, CEBPZ, CENPE, CENPP, CENPU, CEP152, CEP192, CEP20, CEP290, CEP295, CEP350, CEP43, CEP83, CERT1, CFAP141, CHAMP1, CHCHD3, CHD1, CHD1L, CHD4, CHD9, CHEK1, CHKA, CHPT1, CHUK, CIBAR1, CIMIP6, CKAP2, CKAP2L, CKAP5, CLASP2, CLCN3, CLDN20, CLINT1, CLIP4, CLOCK, CLPP, CMC1, CMC2, CMPK1, CMSS1, CMTM1, CNIH1, CNN3, CNOT1, CNOT2, CNOT4, CNOT6, CNOT7, CNOT9, CNST, COA6, COG2, COG3, COG5, COG6, COP1, COPB2, COPS2, COPS3, COX5A, CP, CPA6, CPD, CPNE1, CPSF6, CPSF7, CRBN, CREB1, CREBZF, CRLF3, CRTAP, CRYBG2, CRYBG3, CS, CSDE1, CSE1L, CSNK1A1, CSNK1E, CSNK1G1, CSNK1G3, CSNK2A1, CSNK2A2, CSRNP2, CSTF2, CSTF3, CTCF, CTDNEP1, CTH, CTHRC1, CTPS1, CUL3, CUL4A, CUL5, CUL9, CWC22, CXCR5, CYP2J2, CYP4A11, CYP51A1, CYRIB, DAP3, DARS1, DBF4, DCAF1, DCAF10, DCAF16, DCBLD2, DCLRE1C, DCP2, DCST2, DCUN1D1, DCUN1D2, DCUN1D5, DDHD1, DDTL, DDX1, DDX10, DDX17, DDX18, DDX19A, DDX21, DDX24, DDX27, DDX31, DDX39A, DDX42, DDX46, DDX50, DDX54, DDX55, DECR2, DEDD, DEK, DENND10, DENND1B, DENND4A, DENND4B, DENND4C, DENND6A, DENR, DEPDC5, DESI1, DGKD, DGKE, DGKH, DHCR24, DHX15, DHX29, DHX36, DHX37, DIAPH1, DIAPH3, DICER1, DIMT1, DIPK1A, DIPK2A, DIS3, DIS3L, DIXDC1, DKC1, DLAT, DLD, DLG1, DLGAP5, DMTF1, DMXL1, DNA2, DNAAF5, DNAJA1, DNAJA3, DNAJB14, DNAJC19, DNAJC2, DNAJC21, DNAJC24, DNAJC9, DNALI1, DNASE1, DNHD1, DNM1L, DNMT1, DOCK7, DONSON, DOP1A, DST, DTL, DTNBP1, DUSP10, DUT, DYM, DYNC1I2, DYRK1A, E2F5, E2F7, E2F8, EBAG9, EBNA1BP2, ECD, ECHDC1, ECPAS, ECT2, EDRF1, EEA1, EED, EEF1AKMT3, EEF1B2, EEF1G, EEIG2, EFCAB13, EFCAB14, EFHD2, EFNA4, EFNA5, EFNB2, EGLN1, EHBP1, EHMT2, EIF1AD, EIF2A, EIF2AK2, EIF2B1, EIF2B3, EIF2S1, EIF2S3, EIF3A, EIF3B, EIF3D, EIF3E, EIF3H, EIF3J, EIF3K, EIF3L, EIF3M, EIF4A2, EIF4B, EIF4E, EIF4ENIF1, EIF4G2, EIF4G3, EIF4H, EIF5, ELOA, ELOC, ELOVL6, ELP2, EMC3, EML4, EMSY, ENAH, ENC1, ENGASE, ENOPH1, EP300, EPB41L2, EPB41L4A, EPB41L5, EPC2, EPCAM, EPRS1, EPS15, EPS8, ERAP2, ERBIN, ERCC1, ERCC8, ERH, ERI1, ERLEC1, ERLIN1, ERMP1, ERP27, ESD, ESF1, ESPL1, ETF1, ETFA, ETFDH, ETNK1, EVA1A, EVI2A, EWSR1, EXO1, EXOC1, EXOC5, EXOC6, EXOC6B, EXOG, EXOSC1, EXOSC2, EXOSC8, EXPH5, EXTL2, EYA3, EZH2, F3, FAF1, FAM111A, FAM111B, FAM120A, FAM135A, FAM149B1, FAM168B, FAM169A, FAM199X, FAM20B, FAM216A, FAM47E, FAM76A, FAM76B, FAM91A1, FANCD2, FANCL, FAR1, FARSB, FASTKD1, FAT1, FAXDC2, FBXL5, FBXO11, FBXO3, FBXO7, FBXW11, FBXW7, FCHSD2, FDX1, FERRY3, FGD3, FGD6, FH, FIGNL1, FILIP1L, FIP1L1, FIRRM, FKBP3, FKBP4, FKBP5, FKBP7, FLAD1, FLVCR1, FN1, FNDC3A, FNDC8, FNIP1, FOCAD, FOXJ3, FOXM1, FOXN2, FOXO3, FOXRED1, FRA10AC1, FRK, FRMD5, FRRS1, FRS2, FTO, FTSJ1, FUBP1, FUCA2, FXR1, G2E3, G3BP2, GAK, GAL3ST2, GALNT1, GALNT4, GALNT7, GAPVD1, GAR1, GART, GAS2L3, GAS6, GATC, GBP3, GCC2, GCFC2, GCLM, GDAP2, GDI2, GEM, GEMIN5, GEN1, GFM1, GFM2, GFOD2, GFPT1, GGACT, GGH, GHITM, GIGYF2, GIT2, GLIPR1, GLMN, GLS, GLS2, GLT8D1, GLT8D2, GMCL1, GMFB, GMNN, GMPS, GNAI3, GNB4, GNE, GNL2, GNL3, GNL3L, GNPDA2, GOLGA4, GOSR1, GOSR2, GPAM, GPATCH2, GPBP1, GPBP1L1, GPD2, GPHN, GPR180, GPR183, GPR63, GPR75, GPR84, GPSM2, GRHL2, GRHL3, GRIN2B, GRPEL2, GRSF1, GRWD1, GSK3B, GSPT1, GSS, GSTCD, GSTM4, GTF2E2, GTF2F2, GTF2H3, GTF2I, GTF3C3, GTF3C4, GTPBP10, GTPBP2, GTPBP4, GUCY2C, GUF1, GXYLT1, GYG1, H2BC13, H3-3A, HACD2, HACD3, HACD4, HACL2, HADH, HAO2, HAUS6, HBS1L, HCFC2, HDAC2, HDDC2, HDIP1, HEATR1, HEATR3, HELLS, HELZ, HERC1, HERC4, HIBADH, HIF1A, HIKESHI, HINT3, HIRA, HMBOX1, HMG20A, HMGB1, HMGXB4, HMOX1, HNRNPA1, HNRNPA3, HNRNPC, HNRNPD, HNRNPDL, HNRNPH1, HNRNPH3, HNRNPK, HNRNPLL, HNRNPM, HNRNPU, HNRNPUL1, HOOK1, HOOK3, HPRT1, HS2ST1, HSD17B12, HSD17B4, HSF2, HSP90AB1, HSP90B1, HSPA14, HSPA4, HSPA4L, HSPA9, HSPD1, HSPH1, HUS1, HUWE1, HYCC2, IARS1, IARS2, ICE2, IDH3A, IDI2, IFIH1, IL11RA, IL12RB2, IL38, IL6ST, ILF2, ILKAP, IMMP1L, IMMT, ING5, INO80, INO80E, INPP5F, INTS10, INTS12, INTS7, INTS8, IPO11, IPO5, IPO7, IPO8, IQCB1, IREB2, IRF8, ISG20L2, ITFG1, ITGB1, ITGB1BP2, ITGB3BP, ITPRID2, IVNS1ABP, JOSD1, JPH1, KANSL1L, KANSL2, KAT2A, KAT2B, KAT6A, KATNA1, KBTBD6, KCNJ14, KCNQ5, KCNRG, KCTD13, KCTD3, KCTD4, KDF1, KDM1A, KDM4D, KHDRBS1, KIAA0232, KIAA0586, KIAA1586, KIF11, KIF14, KIF18A, KIF18B, KIF1B, KIF20B, KIF21A, KIF23, KIF2A, KIF5B, KIFC1, KITLG, KLB, KLHL20, KLHL35, KLHL41, KLRC3, KLRK1, KMT2A, KMT2C, KMT5B, KPNA1, KPNA3, KPNA4, KPNA5, KPNB1, KRABD2, KRAS, KRR1, KRT10, LAMA2, LAMA3, LAMB1, LAMB3, LAMP1, LARP1B, LARP4, LARS1, LATS1, LBR, LCE3A, LCLAT1, LCORL, LCTL, LDAH, LDHA, LDHB, LEF1, LEMD3, LGALS3, LHB, LIG4, LIMA1, LIMCH1, LIN28A, LIN7B, LIPA, LIPG, LLPH, LMBR1, LMBRD2, LMNB1, LMO7, LNPK, LPCAT3, LPGAT1, LRBA, LRP6, LRPPRC, LRRC10, LRRC20, LRRC34, LRRC39, LRRC40, LRRC59, LRRC8B, LRRC8D, LRRFIP2, LSM12, LTB4R, LTN1, LUC7L, LUC7L2, LUC7L3, LYAR, LYG1, LYN, LYRM7, LYSMD3, LZIC, MACC1, MAGI3, MAGOHB, MAK, MAK16, MAL2, MALSU1, MAN1A1, MAN1A2, MAN2A1, MANEA, MAP3K2, MAP3K4, MAP3K7, MAP4, MAP4K5, MAPK1, MAPK14, MARK3, MAST2, MATR3, MBIP, MBNL1, MBTD1, MCCC1, MCM10, MCM3, MCM3AP, MCM4, MCM6, MCM8, MCMBP, MCMDC2, MCTP2, MDH2, MDM2, MDM4, MDN1, ME1, ME2, MED13, MED13L, MED30, MED31, MEF2C, MEMO1, METAP1, METAP1D, METAP2, METTL14, METTL15, METTL25B, METTL2B, METTL8, MFAP3L, MFN1, MGA, MGARP, MGAT4A, MIB1, MICA, MICOS10, MIER1, MIER3, MIMS1, MINDY3, MIOS, MIPOL1, MIS18BP1, MKI67, MLH1, MLH3, MLLT10, MMAA, MMS22L, MOB3B, MON2, MORC4, MORF4L2, MPHOSPH10, MPHOSPH9, MPP3, MPV17L2, MPZL1, MPZL2, MRE11, MRPL19, MRPL20, MRPL21, MRPL27, MRPL3, MRPL30, MRPL47, MRPS22, MRPS27, MRRF, MRTFB, MSH2, MSH5, MSL1, MSL2, MTAP, MTBP, MTDH, MTF2, MTFMT, MTG1, MTHFD1, MTHFD2L, MTIF2, MTMR2, MTMR4, MTMR6, MTO1, MTPAP, MTPN, MTREX, MTRF1L, MTUS1, MTX3, MUC13, MVK, MYCBP2, MYL5, MYNN, MYO18A, MYO6, MZT1, NAA15, NAA25, NAA30, NAA35, NAALAD2, NABP1, NACA, NADK2, NAE1, NAP1L1, NAP1L4, NAPEPLD, NBAS, NBPF3, NCAPD2, NCAPD3, NCAPG2, NCAPH, NCBP1, NCK1, NCKAP1, NCKIPSD, NCOR1, NDC1, NDFIP1, NDFIP2, NDUFA10, NDUFAF2, NDUFAF4, NDUFAF5, NDUFAF6, NDUFAF7, NDUFS4, NDUFV2, NEDD1, NEIL3, NEK4, NEK9, NETO2, NEXN, NF1, NFAT5, NFATC3, NFIA, NFIB, NFKB1, NFKBIZ, NFRKB, NFX1, NFYB, NGDN, NGLY1, NIPBL, NKAPD1, NKTR, NMD3, NMU, NNT, NOB1, NOC2L, NOC3L, NOL10, NOL6, NOL8, NOL9, NOM1, NONO, NOP2, NOP53, NOP56, NOP58, NPEPPS, NPHP3, NPM1, NPNT, NR1D2, NR2C1, NR2C2, NRAS, NRG4, NSA2, NSD1, NSRP1, NSUN2, NSUN6, NT5C3A, NT5DC1, NUDCD1, NUDT3, NUFIP1, NUFIP2, NUP107, NUP153, NUP155, NUP160, NUP205, NUP210, NUP214, NUP37, NUP54, NUP58, NUP98, NUS1, NUTM1, NVL, OCIAD1, ODR4, OGG1, OLA1, OLR1, OMA1, OPA1, OPN3, ORC1, ORC2, ORC3, ORC4, ORC5, OSBPL9, OSTM1, OXCT1, OXSR1, PA2G4, PABPC1, PABPC4, PAFAH1B1, PAICS, PAK1IP1, PALS1, PANK1, PAPOLA, PAPSS2, PARK7, PARL, PARP1, PARP6, PATL1, PAXBP1, PAXIP1, PBK, PBRM1, PCBP2, PCCA, PCGF2, PCGF6, PCID2, PCM1, PCNA, PCNX1, PCP4, PCYOX1, PCYOX1L, PDCD11, PDCD2L, PDCD4, PDCD6IP, PDE4D, PDE5A, PDE6C, PDIA6, PDK1, PDP1, PDS5B, PDZD8, PECR, PELI1, PELP1, PEX1, PEX13, PEX3, PEX7, PFAS, PGAM1, PGAP1, PGD, PGK1, PHC1, PHC3, PHETA2, PHF10, PHF14, PHF20L1, PHF3, PHF6, PHIP, PHTF1, PHTF2, PIAS1, PIAS2, PIBF1, PICALM, PIDD1, PIGF, PIGN, PIH1D2, PIK3C2A, PIK3CB, PIK3R1, PIK3R4, PINX1, PIP5K1B, PITPNB, PJA2, PKDREJ, PKP4, PLA2G12A, PLAA, PLAAT5, PLBD1, PLCE1, PLEKHF2, PLEKHG7, PLK1, PLPPR2, PLS1, PMPCB, PMS1, PNISR, PNN, PNO1, PNPT1, POF1B, POGK, POGLUT1, POGLUT2, POLD2, POLE2, POLK, POLQ, POLR1A, POLR1B, POLR1C, POLR2B, POLR2H, POLR3A, POLR3B, POLR3C, POLR3G, POLR3GL, POM121, POM121C, POMP, POU2F1, PPA1, PPA2, PPARG, PPAT, PPHLN1, PPIG, PPIH, PPM1A, PPM1G, PPME1, PPP1CB, PPP1R10, PPP1R12A, PPP1R15B, PPP2R2A, PPP2R5A, PPP2R5E, PPP3R1, PPP4R3A, PPP4R3B, PPP6C, PPP6R3, PPRC1, PPT1, PPTC7, PRC1, PRDM4, PRDX6, PRELID2, PREPL, PRH1, PRIM2, PRKCI, PRKD3, PRKDC, PRMT3, PRNP, PRORP, PROSER1, PRP4K, PRPF19, PRPF3, PRPF38B, PRPF39, PRPF4, PRPF40A, PRPF8, PRR14L, PRR4, PRRC1, PRRC2C, PRSS12, PRXL2C, PSAT1, PSIP1, PSMA1, PSMA3, PSMA4, PSMA7, PSMB2, PSMB9, PSMC1, PSMC6, PSMD1, PSMD11, PSMD12, PSMD13, PSMD14, PSME4, PSMG1, PSPC1, PTBP2, PTBP3, PTCD3, PTEN, PTGES3, PTP4A1, PTPN2, PTPN4, PTPRF, PTPRK, PUM1, PUM2, PUM3, PURG, PUS1, PUS3, PUS7, PUS7L, PWP1, PWWP2A, QRICH1, QRSL1, QSER1, QTRT2, R3HDM1, R3HDM2, RAB10, RAB11FIP2, RAB14, RAB1A, RAB21, RAB23, RAB2A, RAB3A, RAB3GAP1, RAB3GAP2, RAB3IP, RABEPK, RABGAP1, RABGGTB, RABL3, RACGAP1, RAD18, RAD21, RAD23B, RAD50, RAD51, RALGAPA1, RAN, RANBP1, RANBP2, RANBP9, RAP1A, RAP1B, RAP1GDS1, RAPGEF6, RARS1, RARS2, RASA1, RASA2, RASEF, RBAK, RBBP4, RBBP6, RBBP7, RBBP8, RBFOX2, RBM12, RBM25, RBM26, RBM27, RBM28, RBM39, RBM4, RBM47, RBM5, RBM6, RBMX, RBPJ, RC3H1, RCHY1, RCL1, RCN2, RDH10, RDX, REEP5, REL, REPS1, REV1, REV3L, RFC1, RFC2, RFC3, RFC4, RFC5, RFT1, RFWD3, RFX7, RGS3, RHEB, RHOBTB3, RHOT1, RIC1, RIC8B, RIF1, RIOK1, RIOK2, RIOX2, RIPK2, RIPPLY1, RLF, RLIG1, RLIM, RNF111, RNF13, RNF138, RNF141, RNF145, RNF146, RNF169, RNF2, RNF31, RNF38, RNFT1, RNGTT, RNPS1, ROCK2, RPA1, RPAP2, RPAP3, RPE, RPF1, RPF2, RPGRIP1, RPL14, RPL21, RPL22, RPL23A, RPL24, RPL30, RPL34, RPL35A, RPL37, RPL39, RPL4, RPL41, RPL5, RPL6, RPL9, RPLP2, RPN2, RPP30, RPRD1A, RPRD1B, RPS12, RPS13, RPS23, RPS24, RPS3, RPS3A, RPS5, RPS6, RPS6KB1, RPS7, RPS9, RPSA, RRAS2, RRM1, RRN3, RRP1, RRP15, RRP1B, RRP8, RRP9, RSL1D1, RSL24D1, RSPH4A, RSRC2, RTCA, RTKN2, RTN4, RTRAF, RUFY3, RUNDC3A, RYK, SACK1B, SAFB, SAFB2, SAMD1, SAMD5, SAMHD1, SARNP, SASS6, SATB2, SBF2, SBNO1, SC5D, SCAF11, SCAF4, SCAF8, SCD, SCEL, SCG3, SCLT1, SCLY, SCMH1, SCYL2, SCYL3, SDAD1, SDCBP, SDCCAG8, SDE2, SEC22A, SEC22C, SEC23A, SEC24A, SEC24B, SEC31A, SEC31B, SEC61A1, SEC62, SEC63, SEH1L, SEL1L, SELENOS, SELENOT, SEMA3A, SENP1, SENP3, SENP5, SENP6, SERBP1, SERP1, SERPINE3, SET, SETD2, SETD5, SETDB2, SETX, SF3B3, SF3B6, SFMBT1, SFPQ, SFR1, SFXN1, SFXN4, SGMS2, SGO2, SH3GL2, SH3YL1, SHLD2, SHOC2, SHPRH, SHQ1, SHTN1, SIDT1, SIKE1, SINHCAF, SIRT1, SKA3, SKAP1, SKAP2, SKIC3, SKP2, SLAMF6, SLBP, SLC12A2, SLC12A9, SLC16A4, SLC16A9, SLC18B1, SLC19A1, SLC1A3, SLC1A4, SLC20A2, SLC25A12, SLC25A15, SLC25A19, SLC25A24, SLC25A26, SLC25A3, SLC25A36, SLC25A40, SLC26A5, SLC30A7, SLC30A9, SLC35A1, SLC35A3, SLC35D1, SLC35F5, SLC38A1, SLC38A2, SLC38A9, SLC39A10, SLC39A6, SLC39A7, SLC39A9, SLC44A1, SLC44A3, SLC45A2, SLC4A7, SLC71A1, SLC71A2, SLC9A2, SLC9B2, SLF1, SLF2, SLMAP, SLTM, SMAD5, SMARCA4, SMARCAD1, SMARCE1, SMC2, SMC3, SMC4, SMC5, SMC6, SMCHD1, SMCO3, SMDT1, SMG1, SMG7, SMIM15, SMIM29, SMS, SNAPC3, SNAPC4, SNAPC5, SNRNP200, SNRNP40, SNRPA1, SNRPF, SNU13, SNW1, SNX13, SNX14, SNX2, SNX27, SNX3, SNX4, SOCS5, SON, SP3, SP4, SPATS2, SPATS2L, SPDYA, SPG21, SPICE1, SPIN1, SPOPL, SPPL3, SPRY3, SPRYD7, SPTLC3, SRBD1, SRCAP, SREBF2, SREK1, SRF, SRP54, SRP72, SRPK1, SRR, SRRM1, SRRM2, SRRT, SRSF1, SRSF11, SRSF4, SS18, SS18L2, SSR1, ST13, ST6GALNAC2, STAM, STAMBP, STARD4, STARD7, STEAP2, STIL, STIM2, STIP1, STK17A, STK38L, STOM, STPG4, STRAP, STRBP, STRN, STT3A, STX17, STX19, STYX, SUB1, SUCLA2, SUCLG1, SUCLG2, SUCO, SUGT1, SULT1C3, SULT1C4, SUMO2, SUMO3, SUPT16H, SUPT20H, SUPT5H, SUPT7L, SUV39H2, SUZ12, SWT1, SYDE2, SYNC, SYNCRIP, SYNGR3, SYNJ1, SYNJ2BP, SYTL2, TAB2, TADA1, TAF1, TAF1A, TAF1B, TAF1D, TAF2, TAF5, TAF6L, TAF9B, TAL2, TAMM41, TARBP1, TARDBP, TARS1, TAS2R16, TASOR, TASOR2, TASP1, TATDN1, TAX1BP1, TBCA, TBK1, TBL1XR1, TBX3, TCEA1, TCERG1, TCOF1, TCP1, TCTN3, TDG, TEAD4, TEFM, TENT2, TENT4B, TERF2, TES, TESMIN, TET2, TEX10, TFAP2E, TFCP2, TFDP1, TFG, TGFBR1, THAP4, THAP9, THOC1, THUMPD1, THUMPD2, TIAL1, TICAM2, TICRR, TIPIN, TLCD3A, TLK1, TM9SF2, TM9SF3, TMCC1, TMED6, TMED7-TICAM2, TMEM131, TMEM135, TMEM161B, TMEM192, TMEM200A, TMEM222, TMEM237, TMEM33, TMEM62, TMEM70, TMEM79, TMEM87A, TMEM87B, TMEM9B, TMPO, TMTC3, TMX1, TMX2, TNFAIP3, TNFRSF10A, TNFRSF10B, TNFSF12, TNKS, TNPO1, TOMM34, TOMM70, TONSL, TOP1, TOP2B, TOP3A, TOPBP1, TOX4, TP53BP1, TP53BP2, TPD52L1, TPM1, TPP2, TPR, TPT1, TPX2, TRA2B, TRAF2, TRAF3IP2, TRAP1, TRAPPC11, TRIM10, TRIM24, TRIM25, TRIM28, TRIM33, TRIM37, TRIM59, TRIM7, TRIP12, TRMT1, TRMT11, TRMT13, TRMT6, TRNT1, TROAP, TRPM7, TSC22D2, TSEN2, TSLIG3A, TSR1, TTC13, TTC17, TTC19, TTC21B, TTC3, TTF2, TTK, TTLL12, TTPA, TUBG2, TUBGCP3, TUBGCP4, TUT4, TWSG1, TXNDC5, TXNL1, TXNL4A, TXNRD3, TYW5, U2AF1, U2SURP, UAP1, UBA2, UBA3, UBA6, UBAC2, UBAP2, UBAP2L, UBE2A, UBE2D3, UBE2E1, UBE2E3, UBE2G1, UBE2G2, UBE2N, UBE2R2, UBE2T, UBE3A, UBE3C, UBE3D, UBE4A, UBQLN1, UBR1, UBR3, UBR4, UBR5, UBXN4, UCHL3, UCHL5, UGCG, UGGT1, UGGT2, UGT8, UHMK1, UHRF2, UIMC1, UPP1, UQCC1, UQCRC2, URB1, URB2, USP1, USP14, USP15, USP16, USP21, USP24, USP25, USP3, USP31, USP32, USP34, USP36, USP37, USP38, USP40, USP44, USP45, USP47, USP5, USP9X, USPL1, UTP14A, UTP15, UTP18, UTP20, UTP23, UTP25, UTP4, UTY, UVRAG, VAMP1, VAMP7, VAPA, VARS1, VCL, VCP, VDAC2, VDAC3, VEGFA, VEZT, VIL1, VIRMA, VMP1, VPS13A, VPS13C, VPS26A, VPS37A, VPS54, VPS8, VRK1, VRK2, VTA1, VWA5B2, VWA8, VWDE, WAC, WAPL, WASHC4, WASHC5, WASL, WBP11, WBP4, WDHD1, WDR26, WDR3, WDR33, WDR36, WDR4, WDR43, WDR76, WDR82, WNK1, WRN, WTAP, XPA, XPO1, XPO4, XPO5, XPO6, XPO7, XPOT, XRCC2, XRCC5, XYLB, YBX1, YBX3, YES1, YIPF4, YLPM1, YRDC, YTHDC1, YTHDC2, YTHDF2, YTHDF3, YWHAE, YWHAG, YWHAQ, YWHAZ, YY1AP1, ZBTB26, ZBTB35, ZBTB42, ZC2HC1C, ZC3H11A, ZC3H12C, ZC3H13, ZC3H14, ZC3H15, ZC3H7A, ZCCHC2, ZCCHC7, ZDHHC21, ZFAND1, ZFAND3, ZFAND5, ZFC3H1, ZFP62, ZFR, ZFX, ZGPAT, ZHX1, ZHX3, ZMPSTE24, ZMYM2, ZMYM4, ZNF117, ZNF12, ZNF121, ZNF124, ZNF133, ZNF143, ZNF148, ZNF195, ZNF197, ZNF207, ZNF233, ZNF234, ZNF236, ZNF239, ZNF277, ZNF292, ZNF311, ZNF317, ZNF318, ZNF384, ZNF410, ZNF446, ZNF451, ZNF638, ZNF639, ZNF644, ZNF652, ZNF692, ZNF746, ZNHIT3, ZNHIT6, ZRANB2, ZRANB3, ZW10, ZZEF1, ZZZ3

Column: msb201274-s2.xls-Fig_S10_changed_genes_RNAPII-0_2_fold_cut-off_1
Caption: Supplementary Table 1FOXO3 induced transcriptional changes
Genes (1565): AACS, AADAT, AATF, ABCB1, ABCB10, ABCB6, ABCB8, ABCC1, ABCD3, ABCE1, ABCF1, ABCF2, ABCF3, ABCG8, ABHD11, ABHD17B, ABL2, ACACA, ACAT2, ACER3, ACLY, ACOX1, ACTB, ACTG1, ACTL6A, ACTR1A, ACTR3, ADAM10, ADAM15, ADAT1, ADCK5, ADCY7, ADGRE2, ADGRL1, ADHFE1, ADIPOR2, ADK, ADNP, ADNP2, ADSS2, AEBP2, AGO2, AGPAT1, AGRN, AHCTF1, AHCY, AHRR, AHSA1, AKAP5, AKAP8, AKIRIN1, ALAS1, ALAS2, ALDH18A1, ALDH1B1, ALDOA, ALKBH5, AMACR, AMD1, AMDHD2, ANAPC11, ANAPC2, ANKFY1, ANKRD13C, ANKRD13D, ANKRD17, ANKRD50, ANO8, ANO9, AP1B1, AP2A1, AP3M2, AP4E1, AP4M1, APBA3, APTX, ARF1, ARGLU1, ARIH1, ARIH2, ARL13B, ARL6IP1, ARPC2, ARRB1, ARSI, ASCC3, ASGR1, ASIP, ASNSD1, ATAD2, ATAD5, ATF7IP, ATG101, ATG16L1, ATG4B, ATOH8, ATP13A3, ATP1B3, ATP2A2, ATP5F1A, ATP5F1B, ATP5F1E, ATP5IF1, ATP5MC1, ATP5MC3, ATP5PB, ATP6V0A2, ATP6V0B, ATP6V0C, ATP6V0E1, ATR, AZIN1, B3GNT2, B9D1, BAG1, BAG2, BANP, BAZ1A, BAZ1B, BCAR1, BCCIP, BCL2L15, BCLAF1, BEST4, BLMH, BLTP2, BMF, BPGM, BRD1, BRD7, BRD9, BRI3BP, BRMS1L, BSCL2, BTAF1, BTF3, BUD23, BYSL, BZW1, BZW2, C19orf47, C1QBP, C1orf216, C22orf39, C2CD2, C5orf24, C8orf76, CA2, CACHD1, CACYBP, CALHM2, CALML6, CALR, CALU, CAMK2G, CAMKK2, CAMKMT, CAMLG, CAMSAP2, CAND1, CAND2, CAP1, CAPN1, CAPN7, CAPRIN1, CARHSP1, CARM1, CARMIL2, CASP8AP2, CASTOR1, CATSPERG, CBFA2T2, CBX3, CCDC124, CCDC137, CCDC138, CCDC150, CCDC39, CCDC47, CCDC59, CCDC86, CCNB1IP1, CCNE2, CCNI2, CCNL1, CCNL2, CCNT1, CCP110, CCT2, CCT3, CCT4, CCT6A, CD164, CD2BP2, CD320, CD63, CDC123, CDC25A, CDC26, CDC37, CDC45, CDC50A, CDC73, CDCA4, CDH24, CDIP1, CDK12, CDK16, CDK18, CDK2, CDK5R1, CDK7, CDK8, CDR2L, CEACAM19, CEBPZ, CELF1, CENPT, CENPU, CEP192, CEP290, CEP43, CEP83, CFAP141, CFAP20, CFAP45, CFAP53, CGREF1, CHAF1A, CHCHD3, CHD1, CHD4, CHERP, CHGA, CHKA, CHPT1, CHRAC1, CHRNA3, CHRNB1, CHUK, CIC, CIPC, CKS2, CLASRP, CLCN2, CLINT1, CLN3, CLN6, CLPP, CLSPN, CLTA, CMPK1, CMTM1, CMTM4, CNIH1, CNN2, CNN3, CNOT1, CNOT9, COLGALT1, COPS2, COPS3, CORO1A, CORO1C, COX5A, COX6C, CPA6, CPD, CPNE1, CPSF6, CREBZF, CRK, CRKL, CRLF3, CRTAP, CS, CSE1L, CSNK1D, CSNK1E, CSNK1G1, CSRNP2, CSTF2, CTDNEP1, CTH, CTHRC1, CTNNAL1, CTPS1, CTRB1, CTSV, CUL7, CYBA, CYCS, CYP1B1, DAG1, DAGLA, DAP3, DAPK3, DBF4, DBI, DBNDD1, DCAF1, DCLRE1C, DCST2, DCTN5, DCTPP1, DCUN1D4, DDC, DDHD2, DDT, DDX19A, DDX21, DDX24, DDX27, DDX46, DECR2, DENND1B, DENND2B, DENND4A, DENND4C, DESI1, DGCR2, DGCR8, DGKE, DHX15, DHX36, DHX37, DHX38, DIAPH1, DIMT1, DIO3, DIPK1A, DIPK1B, DIPK2A, DKC1, DLAT, DLEC1, DLG1, DNA2, DNAJA1, DNAJA2, DNAJA3, DNAJA4, DNAJB1, DNAJB14, DNAJC5, DNALI1, DNHD1, DNMT1, DOK3, DONSON, DOT1L, DPEP1, DRAM1, DRC2, DRC9, DROSHA, DTL, DUS1L, DUSP14, DVL1, E2F3, EBNA1BP2, EDC3, EDC4, EED, EEF1B2, EEF1D, EEF1G, EEF2K, EFNA4, EGFL7, EGLN1, EHD1, EHMT1, EIF1AD, EIF2B1, EIF2S3, EIF3A, EIF3B, EIF3D, EIF3E, EIF3F, EIF3H, EIF3K, EIF3L, EIF4A2, EIF4B, EIF4E, EIF4ENIF1, EIF4G2, EIF4G3, EIF4H, EIF5, EIF5A, ELAVL1, ELL2, ELOVL7, EMC8, EMSY, ENAH, ENGASE, ENOPH1, EOGT, EPCAM, EPHA1, EPHA2, EPN1, ERCC3, ERH, ERLIN1, ESF1, ESRRA, ETF1, ETNK1, EVA1A, EVI2A, EWSR1, EXD2, EXO1, EXOG, EXOSC1, FADS1, FAH, FAM111B, FAM131C, FAM149B1, FAM161A, FAM168A, FAM199X, FAM20B, FAM219A, FAM24B, FAM76B, FAM91A1, FANCA, FANCL, FAR1, FARP2, FARSB, FASTKD3, FBH1, FBXO10, FBXO46, FBXW7, FCHSD1, FDXR, FERMT3, FGFBP1, FGFR1OP2, FIP1L1, FKBP4, FKBP5, FKBP7, FLAD1, FLNA, FLVCR1, FLYWCH2, FNDC8, FOSL1, FOXN2, FRMD5, FRRS1, FSCN2, FSCN3, FUBP1, FXR1, GAK, GAL3ST2, GAN, GAPDH, GAPVD1, GATA2, GATAD2A, GATC, GCOM1, GDF1, GDI2, GEM, GEMIN5, GET1, GFM1, GFOD2, GGA2, GINS2, GIPC1, GK5, GLB1L2, GLS, GLT8D2, GLTPD2, GLYR1, GMCL1, GMIP, GMNN, GMPS, GNB1L, GNL2, GNL3, GNPDA2, GP6, GPBP1, GPD1L, GPR160, GPR161, GPR63, GPR75, GRB2, GRIN2B, GRPEL1, GRTP1, GRWD1, GSDMD, GSPT1, GSTM3, GTF2E2, GTF2I, GTF3C4, GTPBP4, GUCD1, GUCY2C, GYG1, H2AC12, H2BC13, H2BC9, HABP4, HADH, HAT1, HAUS3, HAUS6, HCFC1, HDAC3, HDAC8, HDIP1, HEATR3, HELLS, HELZ, HERC2, HIF1A, HIKESHI, HILPDA, HIRA, HMCES, HMGA1, HMGXB3, HMOX1, HMOX2, HNF1A, HNRNPA3, HNRNPC, HNRNPD, HNRNPDL, HNRNPF, HNRNPH1, HNRNPH3, HNRNPK, HNRNPU, HOMER1, HPRT1, HROB, HSD17B4, HSF2, HSP90AB1, HSPA14, HSPA1B, HSPA4, HSPA8, HSPD1, HSPG2, HSPH1, HTRA2, HYCC2, HYKK, ICE2, IDH2, IDH3A, IDI2, IFIT1, IGFBP2, IGFL4, IGFLR1, IGHMBP2, IL11RA, IL38, IL3RA, ILKAP, IMP4, IMPA2, INO80E, INPP5E, INPP5F, INTS10, INTS11, INTS13, INTS8, INTS9, IPO5, IPO7, IPPK, IQCB1, IQCE, IRF8, IRF9, ISCA1, ISG20, ISG20L2, ISOC1, ITGB1, ITGB1BP2, ITPR2, ITPR3, IVNS1ABP, JMJD6, JOSD1, JPH1, KANSL2, KAT2A, KBTBD6, KCNG2, KCNJ14, KCNJ9, KDF1, KGD4, KHDRBS1, KHK, KIAA0930, KIAA1191, KIAA1586, KIF1B, KIF1C, KIF2A, KIFBP, KITLG, KLB, KLC1, KLHDC10, KLHDC4, KLHL18, KLHL22, KMT2C, KPNA3, KPNB1, KRABD2, KRABD5, KRR1, L3MBTL2, LAMB1, LAMB3, LAMP1, LARP4, LBR, LCE3A, LCMT2, LCTL, LDHA, LDHB, LEPROTL1, LETM1, LETMD1, LIAS, LIG1, LIG4, LIMK1, LIMK2, LIMS1, LIN7B, LIN7C, LMBR1, LNPK, LONRF3, LOXL3, LPCAT1, LPCAT2, LRBA, LRPPRC, LRR1, LRRC34, LRRC75A, LRRFIP2, LSM12, LSM14B, LSMEM1, LUC7L, LUC7L2, LUC7L3, LY6G5C, LYG1, LYN, LYPD6, LYRM7, MAFG, MAK, MAK16, MAN1A2, MAN2A1, MANEA, MAP2K1, MAP3K14, MAP3K4, MAPDA, MAPK8IP3, MAPK9, MARK3, MAST2, MATR3, MAX, MBLAC2, MCM10, MCM3, MCM3AP, MCM4, MCM5, MCM6, MCM8, MCMBP, MCMDC2, MDN1, ME2, MEAF6, MED13, MED13L, MED19, MED26, MELTF, METAP2, METTL2A, METTL2B, MFN1, MFN2, MGARP, MGAT4A, MIA, MICA, MICOS10, MIER3, MIMS1, MIS18A, MKNK1, MLEC, MLX, MMS22L, MNT, MOB1B, MOB3B, MPP3, MPV17L2, MPZL1, MPZL2, MRAP, MRM1, MRPL19, MRPL21, MRPL27, MRPL3, MRPL30, MRPL41, MRPL47, MRPS15, MRPS6, MSL2, MTA1, MTA2, MTCH2, MTHFD1, MTIF2, MTRR, MTX3, MYCBP2, MYH7B, MYLIP, MYO19, NAA15, NAA16, NAA25, NAA30, NAAA, NAALAD2, NABP1, NACA, NAE1, NANP, NAP1L1, NAP1L4, NAPB, NASP, NBPF3, NCAPD3, NCAPG2, NCAPH2, NCBP1, NCKIPSD, NDOR1, NDUFA10, NDUFA13, NDUFA3, NDUFAF4, NDUFAF5, NDUFS1, NECAB3, NEDD1, NEK6, NENF, NET1, NETO2, NFATC3, NFIL3, NFRKB, NGDN, NKTR, NMD3, NMNAT1, NMU, NOA1, NOC2L, NOL10, NOL6, NOL9, NONO, NOP2, NOP53, NOP56, NOP58, NOPCHAP1, NOSIP, NPEPPS, NPM1, NPNT, NR2E3, NR4A1, NRF1, NRN1L, NSD2, NSD3, NSUN2, NSUN5, NTAN1, NTMT1, NUDCD1, NUDT19, NUDT5, NUFIP1, NUFIP2, NUP153, NUP155, NUP188, NUP205, NUP210, NUP210L, NUP214, NUP54, NUP58, NUP85, NUP98, NUTF2, NUTM1, NVL, OAS2, OAT, ODR4, OGG1, OLA1, OPA1, ORC1, OSBPL11, OTULIN, OXCT1, OXSR1, P4HA1, P4HA2, PA2G4, PABPC1, PABPC4, PAFAH1B1, PAICS, PALS1, PANK2, PAPOLA, PAQR5, PARP12, PAXBP1, PAXIP1, PAXX, PBRM1, PCBP2, PCDH12, PCGF2, PCGF6, PCLAF, PCMT1, PCNA, PCNT, PCNX1, PCNX3, PCP4, PDCD11, PDCD2L, PDCD6, PDE5A, PDE6B, PDE6D, PDP1, PDS5A, PDS5B, PDZD8, PDZD9, PECR, PELP1, PEX3, PFKFB4, PFKL, PGAP1, PGGHG, PGK1, PHAF1, PHAX, PHC3, PHF14, PHF20, PHF20L1, PHF6, PHKG2, PHLDB1, PHLDB3, PHLPP2, PHOSPHO1, PHRF1, PHTF1, PIAS2, PIDD1, PIH1D1, PIK3R3, PINX1, PIP4K2B, PIP5K1A, PIP5KL1, PITHD1, PITPNB, PKDREJ, PKLR, PKM, PKMYT1, PLA2G12A, PLA2G4F, PLAA, PLCB3, PLCD4, PLEKHF2, PLOD1, PLOD2, PMPCB, PNLDC1, PNN, PNPO, PNPT1, PODXL2, POF1B, POFUT4, POGLUT2, POLA2, POLD1, POLE, POLE2, POLG, POLK, POLQ, POLR1A, POLR1B, POLR1E, POLR1G, POLR2H, POLR3G, POLR3K, POM121, POM121C, POMP, POU2AF3, PPA1, PPARGC1B, PPAT, PPFIA1, PPIH, PPM1D, PPM1G, PPME1, PPP1R12C, PPP1R13B, PPP1R18, PPP1R2, PPP2R2A, PPP3R1, PPP4C, PPP6R2, PPRC1, PPTC7, PQBP1, PRDM15, PRICKLE1, PRKAA1, PRKAB2, PRKAG1, PRKCSH, PRKD3, PRKDC, PRKRA, PRMT2IP, PRMT3, PRMT9, PROCR, PRP4K, PRPF31, PRPF38B, PRPF40A, PRRC2C, PRSS12, PRXL2C, PSKH1, PSMA1, PSMA4, PSMA7, PSMB11, PSMB2, PSMB7, PSMB9, PSMC2, PSMC3, PSMC3IP, PSMC4, PSMC6, PSMD1, PSMD11, PSMD12, PSMD14, PSMD4, PSME4, PSMG1, PSMG3, PSPC1, PTBP2, PTBP3, PTDSS1, PTGDR2, PTGES3, PTPN11, PTPRF, PUM3, PUS7, PUS7L, PWP2, PWWP2A, QRSL1, R3HDM1, RAB11FIP3, RAB11FIP5, RAB35, RAB3A, RAB8A, RABGGTB, RABIF, RAC1, RAD51, RAD54L, RANBP1, RANBP2, RAP1B, RAP1GDS1, RAPH1, RBBP4, RBBP8, RBM10, RBM12, RBM25, RBM27, RBM4, RBM5, RBM7, RBMX, RCC1, RCHY1, RCL1, RCN2, RDH10, REC8, REPS1, RFC1, RFC2, RFC4, RFC5, RFWD3, RHOA, RHOG, RHOT1, RIF1, RIOK1, RIPK4, RLIG1, RNF113B, RNF123, RNF138, RNF31, RNGTT, RNPS1, RPA1, RPAP1, RPAP3, RPE, RPF2, RPL13A, RPL14, RPL21, RPL22, RPL24, RPL26, RPL27, RPL29, RPL3, RPL30, RPL34, RPL35A, RPL39, RPL5, RPLP2, RPP30, RPRD1B, RPS11, RPS12, RPS13, RPS14, RPS20, RPS23, RPS24, RPS3, RPS3A, RPS4X, RPS5, RPS6, RPS6KB1, RPS6KL1, RPS7, RPS9, RPSA, RRM1, RRM2, RRP1, RRP15, RRP1B, RRP9, RSBN1L, RSL1D1, RSPH6A, RSRC2, RSRP1, RTN4IP1, RTRAF, RUNDC3A, SACS, SAFB, SAFB2, SAMHD1, SAMM50, SANBR, SARNP, SASS6, SCGB1C1, SCLY, SCMH1, SCYL2, SDAD1, SDE2, SDHA, SEC11A, SEC24A, SEC61A2, SELENOI, SELENOS, SELENOT, SENP1, SENP3, SERBP1, SERHL2, SERTAD3, SET, SETD2, SF1, SFPQ, SFR1, SFTPB, SFXN1, SFXN5, SGK1, SGTA, SH3GL1, SH3GL2, SHOC2, SHOX2, SIGLEC9, SINHCAF, SIPA1, SIVA1, SKA3, SKIC3, SKP2, SLA2, SLAMF6, SLBP, SLC12A2, SLC12A9, SLC18B1, SLC19A1, SLC1A3, SLC23A2, SLC25A12, SLC25A17, SLC25A18, SLC25A19, SLC25A22, SLC25A3, SLC25A40, SLC25A6, SLC35A2, SLC35D1, SLC35G1, SLC39A13, SLC39A9, SLC41A3, SLC44A3, SLC45A2, SLC4A7, SLC5A3, SLC6A8, SLC71A1, SLC71A2, SLCO2B1, SLF1, SLF2, SLFNL1, SLMAP, SMAD5, SMAP2, SMARCA4, SMC1A, SMC4, SMC5, SMC6, SMG1, SMIM29, SMNDC1, SMS, SMYD4, SNAI1, SNAPC4, SNAPC5, SNRNP25, SNRNP40, SNRPA1, SNRPD3, SNRPF, SNRPG, SNTB2, SNU13, SNX17, SNX19, SNX2, SNX3, SNX5, SOD2, SORBS1, SP4, SPATA13, SPATA33, SPATS2, SPC24, SPECC1, SPG7, SPIN1, SPMIP10, SPMIP6, SPOUT1, SPPL2A, SPPL2B, SPTAN1, SPTY2D1, SREK1, SRF, SRPK1, SRR, SRRM1, SRRT, SRSF1, SRSF11, SRSF5, SS18L1, SS18L2, SSH3, SSU72, ST6GALNAC2, STAG1, STARD3, STIM2, STIP1, STK35, STK4, STRAP, STRIP2, STX1A, STYX, SUB1, SUCLG1, SUGT1, SULT1C3, SULT1C4, SULT2B1, SUMO2, SUPT5H, SURF6, SUV39H2, SUZ12, SYDE2, SYNCRIP, SYNGR3, SYNJ1, SYS1, SYTL2, TADA2B, TAF13, TAF1D, TAF2, TAF6L, TALDO1, TARDBP, TASOR, TATDN2, TBC1D1, TBC1D4, TBCA, TBK1, TBP, TBR1, TBX6, TCAP, TCERG1, TCF19, TCF3, TCIRG1, TCOF1, TCP1, TEAD4, TENT2, TENT4A, TENT4B, TERF2, TESK2, TFAP2E, TFCP2, TFDP1, TFPT, TGS1, THAP4, THBS1, THPO, TIAL1, TIGAR, TIPIN, TM2D3, TMA7, TMC5, TMEM120B, TMEM131L, TMEM14B, TMEM161B, TMEM175, TMEM183A, TMEM200A, TMEM33, TMEM50A, TMEM62, TMEM70, TMEM9B, TMPRSS2, TMPRSS9, TMX1, TNFAIP3, TNFRSF10A, TNFRSF13C, TNPO1, TNRC6A, TOB2, TOMM40L, TONSL, TOP3A, TOPBP1, TOR1AIP1, TOR3A, TP53I11, TP53INP2, TPD52L2, TPI1, TPM3, TPP2, TPT1, TRA2B, TRAF2, TRAF7, TRAP1, TRAPPC3, TRIM24, TRIM28, TRIM33, TRIM35, TRIM45, TRIM59, TRIM6, TRMT1, TRMU, TRNAU1AP, TRPM4, TRPM7, TSC22D2, TSNAXIP1, TSR1, TTC13, TTLL12, TTPA, TUBA8, TUBGCP4, TUFT1, TXNL4A, U2AF1, U2SURP, UBA1, UBA2, UBAP2, UBE2A, UBE2D3, UBE2E3, UBE2F, UBE2G1, UBE2G2, UBE2J2, UBE2K, UBE2L3, UBE2M, UBE2T, UBE2V2, UBE3C, UBE3D, UBR3, UBR4, UBR7, UCHL3, UFD1, UGCG, UHRF1, UHRF2, UIMC1, UNG, UPB1, UQCRC2, URB1, URB2, USP1, USP14, USP15, USP2, USP32, USP36, USP37, USP38, USP39, USP46, UTP14A, UTP15, UTP18, UTP20, UTP4, VARS1, VASN, VCL, VCP, VDAC2, VDAC3, VDR, VIL1, VIPR1, VKORC1L1, VPS13A, VRK1, VSIG2, VWA5B2, VWA7, VWDE, WAC, WAPL, WBP11, WDHD1, WDR1, WDR26, WDR3, WDR33, WDR36, WDR4, WDR43, WDR62, WDR76, WRAP73, WRNIP1, WTAP, XPO4, XPO6, XRCC2, XRCC5, XRN2, YBX1, YLPM1, YTHDF1, YTHDF3, YWHAG, YY1, YY1AP1, ZBTB18, ZBTB35, ZBTB40, ZC3H12A, ZC3H12B, ZC3H15, ZC3H18, ZFAND5, ZFP91, ZFR, ZFTRAF1, ZHX3, ZMYM2, ZNF121, ZNF124, ZNF142, ZNF143, ZNF207, ZNF232, ZNF236, ZNF239, ZNF251, ZNF254, ZNF276, ZNF277, ZNF346, ZNF367, ZNF395, ZNF433, ZNF440, ZNF446, ZNF451, ZNF514, ZNF551, ZNF57, ZNF597, ZNF639, ZNF668, ZNF684, ZNF69, ZNF695, ZNF718, ZNF8, ZNF92, ZNFX1, ZNHIT3, ZRANB2, ZWILCH
